Gene lists read by software from the paper's tables and supplementary files (Rummagene). Names were converted to human gene symbols, whatever the organism studied; row order is not kept.

Genes (200): BRD3, SIX6, IAPP, GSTK1, B3GALT6, ANKRD10, RASA4, ZFP90, RPLP0, MAP4K3, GTF2I, SETD4, EPS15L1, KLF17, TMED4, LTB, ABCC5, ZFP1, DUSP12, CST7, PSME2, MAN2C1, ACP5, MTFR1L, DALRD3, MLYCD, ZNF274, C12orf57, POLR1B, MFNG, TK2, SESN1, ACADM, TRMT1, RPL19, MCOLN2, TSR1, NDUFA7, STAT4, SHISA5, DDIT3, NEDD4L, ICE1, TTC27, TXK, ZNF692, LYSMD1, DPH5, CHCHD7, USP18, TDRP, UBLCP1, PPP1R14B, SELL, TRAF5, SLTM, CYP4V2, SURF2, ADGRG3, GALNT11, TAF1A, CCNL2, SUSD6, MECP2, SLC26A2, TLK2, METTL3, RTTN, JUN, LAMP1, CCND2, ITM2C, PURA, RABAC1, ACP6, RPL14, RIMOC1, TRAF1, IL6R, NCKAP1, ABCA2, RASSF5, NECAP1, YPEL3, RPL39, IL7R, RRP1B, SUPT6H, WDR75, BCKDHB, RTKN, ASH1L, H2AJ, CA12, PLEKHA1, IFITM10, ADAM22, RPS18, RPS23, GMIP, DBNDD2, PRSS12, PISD, MBP, GNL2, EIF2AK4, ADCY7, DNAAF10, BCL2L11, PDGFB, EVL, TAF1C, SPICE1, HSD17B8, PDK1, SH3BP5, TRAF3IP2, CTSW, DIAPH2, PHLDB1, BCL2, CD96, COX7A2L, CCR7, VKORC1, WDR13, RPLP1, ABHD14A, SIT1, TTC3, SNRK, SBDS, TSEN34, NOTCH4, PRMT3, ELP3, NSG2, WDR43, NEDD4, COQ9, KCNJ8, FAM8A1, RPS8, DBP, C6orf136, CIPC, CANT1, ARL4C, SEMA4B, EZH1, CRLF3, IL6ST, XPC, NACC2, RPS16, AKAP9, RPS7, ZKSCAN3, SIAH1, RPS19, PTPN22, HSF1, HSD17B11, PLEKHA5, RERE, EML5, DGKA, GBE1, PPOX, TCF7, RPP14, ENTREP3, RFLNB, TESK1, ZEB1, DDX51, XRCC5, IL4R, SIPA1L2, EMB, SLC11A2, EOMES, TNIP1, LYSMD2, KLF2, RGS10, POLR3A, RNASE4, PRKACB, MRPL23, SLC12A7, TMC6, ZBTB20, ITPR2, PAQR7, TTC14, PDRG1, CD7, RAD52, QDPR
Column: 41467_2026_77641_MOESM2_ESM.xlsx-Signatures-Memory_Goldrath_2006

Genes (58): NOC4L, RRP9, AIMP2, MYBBP1A, NOP16, PHB1, SRM, MRTO4, HSPE1, PPAN, BYSL, NDUFAF4, MYC, TFB2M, RABEPK, TMEM97, IMP4, PES1, PPRC1, RRP12, SORD, DCTPP1, MPHOSPH10, LAS1L, HSPD1, GRWD1, TCOF1, SLC19A1, NIP7, PLK1, NPM1, MCM5, UNG, NOLC1, FARSA, EXOSC5, PUS1, PRMT3, MCM4, CBX3, GNL3, WDR74, SUPV3L1, PLK4, SLC29A2, UTP20, DUSP2, RCL1, WDR43, CDK4, DDX18, NOP2, HK2, FASTKD4, IPO4, PA2G4, NOP56, MAP3K6
Column: 41467_2026_77641_MOESM2_ESM.xlsx-Signatures-HALLMARK_MYC_TARGETS_V2

Genes (200): TCEA1, MTHFD2L, NAMPT, HSPD1, TBK1, PSMC4, PPIA, FADS2, CTSC, UBE2D3, PGM1, ATP6V1D, SKAP2, TPI1, PSMD13, PSPH, ABCF2, NIBAN1, LGMN, SORD, SLC2A1, SQSTM1, PFKL, SLC2A3, TFRC, PLOD2, QDPR, ARPC5L, MCM2, RRM2, P4HA1, PITPNB, WARS1, LDHA, CCT6A, PPP1R15A, GBE1, CTH, ALDOA, RPA1, ACACA, ATP5MC1, ADIPOR2, POLR3G, MTHFD2, ATP2A2, ASNS, ME1, MLLT11, PSMD14, NUFIP1, UFM1, GPI, GSK3B, GOT1, CCNF, BTG2, ENO1, NUP205, TOMM40, SLC1A5, RRP9, EPRS1, RDH11, ACLY, RAB1A, VLDLR, MAP2K3, FADS1, HSPA9, NMT1, GTF2H1, CANX, ACTR3, DDIT3, DHCR7, NFYC, IFI30, IFRD1, LDLR, IGFBP5, CD9, PLK1, BCAT1, PSMA3, PSMC6, ACTR2, CALR, BUB1, FDXR, G6PD, ADD3, GLRX, PSMG1, HSPA4, M6PR, FGL2, CDC25A, HMGCS1, XBP1, SLC7A11, STARD4, DAPP1, PDAP1, PNP, HSPE1, INSIG1, GLA, EBP, NUPR1, SRD5A1, HMBS, SLC1A4, SEC11A, HK2, GGA2, USO1, CXCR4, SQLE, IDI1, HMGCR, GAPDH, CFP, CYB5B, CORO1A, TRIB3, ETF1, EDEM1, PGK1, SLC6A6, STC1, NFKBIB, DDX39A, COPS5, HPRT1, ITGB2, PHGDH, BHLHE40, ELOVL5, ERO1A, IDH1, IMMT, RIT1, SHMT2, PSAT1, ELOVL6, DHFR, EIF2S2, GCLC, PSMB5, GMPS, TES, ACSL3, PIK3R3, STIP1, PSME3, EGLN3, DDIT4, NHERF1, CACYBP, CCNG1, PSMD12, SLA, RPN1, CDKN1A, SC5D, PNO1, SYTL2, YKT6, PSMA4, TXNRD1, SERP1, PSMC2, PRDX1, FKBP2, TUBG1, SCD, LTA4H, TMEM97, MCM4, NFIL3, DHCR24, SLC37A4, PPA1, TM7SF2, SDF2L1, SSR1, CYP51A1, SERPINH1, AURKA, UNG, GSR, UCHL5, HSP90B1, TUBA4A, PDK1, EEF1E1, AK4, HSPA5, SLC7A5
Column: 41467_2026_77641_MOESM2_ESM.xlsx-Signatures-HALLMARK_MTORC1_SIGNALING_V2

Paper: PMC13680476
